Source: Rummagene, which extracts columns of genes from supplementary tables. Genes are given as human symbols even where the study used another organism, and not in the table's order.

Genes (115): ALG9, COG2, MAGT1, ATP6AP1, PIGH, PGM1, ALG10, COG5, DOLK, SEC23B, DLL3, MPDU1, DPM2, ATP6AP2, DSE, ALG2, COG4, DHRSX, STT3B, ALG6, MPI, CRPPA, PIGV, COG8, COG3, NUS1, SSR4, CHSY1, B3GLCT, DPM3, SLC35A2, PIGA, DHDDS, ALG3, POMK, COG7, SLC35D1, DPM1, TMEM165, PIGW, ALG14, ALG1, SRD5A3, PIGC, VMA22, PIGL, LARGE1, GALNT2, KRT5, PIGS, STT3A, VMA12, POMT1, POGLUT1, RFT1, CAMLG, POFUT1, PIGK, SLC35A1, B3GAT3, PIGY, SLC37A4, CHST3, PIGT, GMPPB, SLC35C1, MGAT2, ALG12, DPAGT1, PIGP, HES7, COG6, KCTD7, ALG11, GET4, PIGB, B3GALT6, COG1, PIGM, ATP6V1E1, ATP6V0A2, CAD, B4GALT1, MAN2C1, DDOST, PIGG, ST3GAL5, FKRP, PIGO, FAM20B, LFNG, SLC35A3, EXT2, PGAP2, RIPPLY2, STX5, EDEM3, PGAP3, FUT8, FKTN, ATP6V1A, GPAA1, PIGQ, ALG8, DAG1, GFPT1, PIGN, PGM3, ALG13, CHST14, GNE, SLC39A8, MOGS, PMM2, FCSK
Column: Table_1.xlsx-TABLE_CDG_GENES_DISEASES-Unnamed_0

Genes (117): COG6, STT3B, GNE, GALNT2, B3GAT3, PIGH, ALG12, ATP6V1A, LARGE1, KCTD7, PGM1, ALG10, PIGK, EXT2, POMK, ALG11, ALG3, STX5, COG4, COG3, POGLUT1, ATP6AP1, DOLK, SLC35C1, FUT8, B3GLCT, STT3A, DDOST, PIGQ, LFNG, CHST3, ALG2, DPAGT1, DPM1, PIGM, FKTN, SLC35A2, ALG1, SLC35A1, MESP2, COG1, PIGV, FKRP, ST3GAL5, PIGL, SRD5A3, ATP6AP2, PGAP3, DPM3, MOGS, PIGB, HES7, COG2, VMA22, PGAP2, ALG8, NUS1, PIGS, PIGY, COG7, COG5, MAN2C1, PIGT, RIPPLY2, GET4, ALG14, RFT1, PIGN, CRPPA, PIGG, ALG6, POMT1, DLL3, PGM3, ATP6V0A2, MPI, B3GALT6, POMT2, TMEM165, MGAT2, EDEM3, FAM20B, POFUT1, CAMLG, SLC37A4, PIGW, CHSY1, PIGO, FCSK, SEC23B, SLC39A8, ALG13, PIGA, CHST14, VMA12, CAD, ALG9, DHDDS, PIGC, DPM2, PIGP, GFPT1, PMM2, SLC35A3, KRT5, GMPPB, GPAA1, MPDU1, B4GALT1, MAGT1, SLC35D1, DAG1, SSR4, ATP6V1E1, DHRSX, COG8, DSE
Column: Table_1.xlsx-TABLE_CDG_GENES_DISEASES-Unnamed_1

Genes (184): KCNQ1, CRIPTO, MYH6, RNF40, ELN, TTR, USP44, RBFOX2, ROBO1, FLNC, CDH2, GATA4, MIB1, CACNA1C, TNNI3K, PPP1CB, TCF21, MAP2K1, GJA5, HAND2, CRKL, CSRP1, KCNJ2, FMO5, HEY2, RECQL4, SNAI1, DSP, TJP1, COL1A2, PROX1, ETS1, CTF1, NTRK3, TPM1, PSEN1, TTN, IRX4, SHOC2, SOS2, FHOD3, TGFB3, EFEMP2, DCHS1, PRKD1, CALR3, GATA6, PLN, RPS6KB1, TNNC1, KLF10, PCSK6, KLHL24, TMEM43, JPH2, LRP2, TNNI3, PDLIM3, LAMP2, DSG2, VEGFA, TNNC2, ANKRD1, HDAC1, VCL, TRIM63, SLC2A10, CSRP3, HAS2, KRAS, GJA1, KIF20A, ALPK3, CASZ1, DES, MAML2, BMPR2, SMAD7, PRDM16, BCL9, FOXP1, SRF, PKP2, RASA2, TBX20, TNNT2, RASA1, NFATC2, OBSCN, NR2F2, CASQ2, GATAD1, MYH7, ACVR1, RXRA, CTNNA3, LMNA, RIT1, ILK, NPPA, DAND5, RRAS, MCM10, MYH11, PSEN2, MYLK2, RAF1, WDR5, FXN, FLT4, MEIS2, CHRD, MYL2, UGDH, LDB3, SMAD1, USP34, MAP2K2, RAI2, NRP1, ABCC9, NKX2-5, SCN5A, MYBPC3, SOX7, MYL3, HAND1, PTPN11, ACTN2, ACTC1, CITED2, PLEKHM2, MRAS, EYA4, MED13L, FGF8, KDM5A, TMPO, TCAP, MESP1, NKX2-6, CRELD1, SOS1, HRAS, LAMA4, NRAS, TLL1, MYPN, LRRC10, HEY1, ADAMTS19, OSR1, LZTR1, FBLN2, NEBL, ROCK2, BMP10, MYOZ2, PRKAG2, BAG3, SGCD, SMAD2, KLF13, ID2, DTNA, A2ML1, ADAM17, RRAS2, PDGFRA, GYS1, SHMT2, BRAF, ATE1, CCDC32, LEFTY2, FOXL1, MYOM1, ZFPM1, ISL1, CACNB2, NFATC1, RYR2, RBM20, SLC6A6
Column: Table_2.xlsx-Table_2S-Unnamed_4

Genes (14): TRIM25, ATP2A3, SRD5A3, SLC10A7, ATP2A2, ALG2, TM9SF2, MAPK6, GOLIM4, GOSR1, PIGO, ATP2C1, UNC50, CUL3
Column: Table_3.docx-0-Gene

Paper: PMC12827658
